Gene lists read by software from the paper's tables and supplementary files (Rummagene). Names were converted to human gene symbols, whatever the organism studied; row order is not kept.

Genes (54): ABCB5 BCL2 BCL2L10 BIRC2 BIRC3 BIRC5 BMI1 CCL2 CCL8 CD47 CD80 CD86 CDH2 COL11A1 COL4A1 ETS1 FGFR1 FGFR2 FZD2 FZD5 FZD7 HLA-E HMGA2 ITGA3 ITGA4 ITGAV KDM5B KLF8 LIF LIFR MCL1 MMP10 MMP19 MMP2 NOTCH1 NOTCH2 POU2F3 SMAD2 SMAD3 SMAD4 SNAI1 SNAI2 SOX10 SPARC TBX3 TCF3 TCF4 TGFBR1 TGFBR2 TWIST1 VIM XIAP ZEB1 ZEB2
Column: pone.0154915.s007.docx-0-Supplementary_Table_3_Significantly_repressed_UV-miRNAs_and_their_experimental_and_predicted_interactions_with_genes_regulating_EMT_and_immuno-evasion
Caption: of parameters that describes the targeting efficiency of the UV-miRNAs in each of these (**S3 Table**)  Significantly repressed UV-miRNAs and their experimental and predicted.interactions with genes regulating EMT and immuno-evasion.(DOCX)  Click here for additional data file

Paper: PMC4858311
